Source: Rummagene, which extracts columns of genes from supplementary tables. Genes are given as human symbols even where the study used another organism, and not in the table's order.

Genes (11): ABCC1, ACKR1, CDK6, CPXCR1, CYP39A1, HMMR, IL7, PIGB, SLCO1B3, SLCO5A1, TMEM116
Column: jciinsight-7-161334-s188.xlsx-SNP_rsID_results-Gene
Caption: Supplemental data set 6

Genes (12): ABCC1, ACKR1, CDK6, CPXCR1, CYP39A1, HMMR, IL7, PIGB, SLCO1B3, SLCO5A1, TMEM116, UGT2B7
Column: jciinsight-7-161334-s188.xlsx-NP_list_Individual-Unnamed_1; jciinsight-7-161334-s188.xlsx-Prog_list_Individual-Unnamed_1
Caption: Supplemental data set 6

Genes (35): ATP8B4, CDK5RAP2, CEACAM3, DSE, EGLN1, FAR2, FKBP1A, GADD45B, GDPD3, GPR160, HPSE, IDI1, IL1RAP, KLHDC8B, LBR, LGALS8, MAEA, MCL1, MTF1, PDLIM7, PIK3AP1, PLAUR, PPP1R12A, PREX1, RAB27A, REPS2, RHOT1, RNASEL, RP2, SIRPB1, SPOPL, TLR4, TPD52L2, TRPM6, VASP
Column: jciinsight-7-161334-s186.xlsx-Neutrophil_Inflamm_Signature-Unnamed_1
Caption: Supplemental data set 4

Genes (187): ACTB, ACTG1, AGER, AKT1, AKT2, AKT3, AQP9, ATG7, AZU1, C3, C5, C5AR1, CAMP, CASP1, CASP4, CLCN3, CLCN4, CLCN5, CLEC7A, CR1, CR1L, CTSG, CYBA, CYBB, ELANE, FCGR1A, FCGR2A, FCGR3A, FCGR3B, FGA, FGB, FGG, FPR1, FPR2, FPR3, GP1BA, GSDMD, H2AB1, H2AB2, H2AB3, H2AC1, H2AC11, H2AC12, H2AC13, H2AC14, H2AC15, H2AC16, H2AC17, H2AC18, H2AC19, H2AC20, H2AC21, H2AC25, H2AC4, H2AC6, H2AC7, H2AC8, H2AJ, H2AX, H2AZ1, H2AZ2, H2BC1, H2BC10, H2BC11, H2BC12, H2BC12L, H2BC13, H2BC14, H2BC15, H2BC17, H2BC18, H2BC21, H2BC26, H2BC3, H2BC4, H2BC5, H2BC6, H2BC7, H2BC8, H2BC9, H2BK1, H2BW1, H2BW2, H3-3A, H3-3B, H3-4, H3-5, H3C1, H3C10, H3C11, H3C12, H3C13, H3C14, H3C15, H3C2, H3C3, H3C4, H3C6, H3C7, H3C8, H4C1, H4C11, H4C12, H4C13, H4C14, H4C15, H4C2, H4C3, H4C4, H4C5, H4C6, H4C7, H4C8, H4C9, HAT1, HDAC1, HDAC10, HDAC11, HDAC2, HDAC3, HDAC4, HDAC5, HDAC6, HDAC7, HDAC8, HDAC9, HMGB1, ITGA2B, ITGAL, ITGAM, ITGB2, ITGB3, MACROH2A1, MACROH2A2, MAP2K1, MAP2K2, MAP3K7, MAPK1, MAPK11, MAPK12, MAPK13, MAPK14, MAPK3, MPO, MTOR, NCF1, NCF2, NCF4, NFKB1, PADI4, PIK3CA, PIK3CB, PIK3CD, PIK3R1, PIK3R2, PIK3R3, PLCB1, PLCB2, PLCB3, PLCB4, PLCG1, PLCG2, PPIF, PRKCA, PRKCB, PRKCG, RAC1, RAC2, RAF1, RELA, SELP, SELPLG, SIGLEC9, SLC25A31, SLC25A4, SLC25A5, SLC25A6, SRC, SYK, TLR2, TLR4, TLR7, TLR8, VDAC1, VDAC2, VDAC3, VWF
Column: jciinsight-7-161334-s186.xlsx-NETosis_signature-Unnamed_1
Caption: Supplemental data set 4

Genes (5): CSF3, CXCL8, HGF, LCN2, RETN
Column: jciinsight-7-161334-s186.xlsx-Neutrophil_Activation_Signature-Unnamed_1
Caption: Supplemental data set 4

Paper: PMC9675486
